Gene lists read by software from the paper's tables and supplementary files (Rummagene). Names were converted to human gene symbols, whatever the organism studied; row order is not kept.

Genes (21): AUP1, CYP2D6, PPARA, LEP, APOE, INS, HILPDA, CETP, MTTP, PLIN1, ABCA1, BSCL2, PNPLA2, LDAH, ABHD5, APOA1, MTR, LPL, PPARG, APOB, ACADM
Column: Table_1.xlsx-Sheet1-Gene_Symbol
Caption: and filtering for “relevance score>40”. The detailed information on LDMRGs can be found in **Supplementary Table 1**  Screening of lipid droplet metabolism-related genes using the GeneCards database  Click here for additional data file

Paper: PMC9875057
